Gene lists read by software from the paper's tables and supplementary files (Rummagene). Names were converted to human gene symbols, whatever the organism studied; row order is not kept.

Genes (12): NANOG, OLIG2, MAPT, TARDBP, ISL1, NEFL, FOXP1, SOD1, MAP2, SLC18A3, SMN1, AFP
Column: 18_2023_4797_MOESM4_ESM.docx-1-Primary_Antibodies
Caption: Supplementary file4 (DOCX 46 KB)

Genes (10): NTN4, FASN, CISH, ST3GAL6, NACC2, PDZRN4, ENC1, RIMBP2, UBL3, RAMP1
Column: 18_2023_4797_MOESM4_ESM.docx-4-Gene_symbol
Caption: Supplementary file4 (DOCX 46 KB)

Genes (17): PELI2, GNB4, SNX21, ARHGAP22, FZD7, BIK, PLEKHB1, MOXD1, TEX2, CRIM1, PLCE1, NPTX1, MAF, GPR83, HLA-DMA, FAM3C, CLIC5
Column: 18_2023_4797_MOESM4_ESM.docx-6-Gene_symbol
Caption: Supplementary file4 (DOCX 46 KB)

Genes (7): TCF4, CHL1, DACH1, NNAT, RIMBP2, HSPA1L, CTSF
Column: 18_2023_Article_4797.nxml--Gene_symbol; 18_2023_Article_4797.pdf-7-Table_1_Genes_upregulated_in_ALS_mMNs_vs_control_mMNs_fold_change_1_5_adjusted_p_value_0_05
Caption: To look for commonly deregulated genes between SOD**1**  Genes upregulated in ALS mMNs vs control mMNs (fold change ≥ 1.5; adjusted p value ≤ 0.05)CHL1CTSFRIMBP2NNATDACH1HSPA1LTCF4

Genes (30): ADM5, BHLHE40, MAPK15, ZNF528, BAIAP3, KCNG1, HIP1R, PPFIA4, FMNL1, SAXO4, RASSF7, LAG3, IGFBP6, WDR90, ZNF132, SYTL2, FOXJ1, CFAP46, SV2B, MEGF6, MAP1LC3C, MTLN, TMEM278, GGT1, RAB26, SERPINI1, HSPB8, PRKCG, GABBR2, EPPK1
Column: 18_2023_4797_MOESM3_ESM.xlsx-pMNs-Unnamed_1
Caption: Supplementary file3 (XLSX 65 KB)

Genes (31): PDE4C, CFAP46, SYTL2, HIP1R, MAP1LC3C, PRKCG, GABBR2, BAIAP3, EPPK1, FOXJ1, KCNG1, WDR90, RASSF7, RAB26, MAPK15, ADM5, ZNF528, SAXO4, PPFIA4, FMNL1, LAG3, BHLHE40, GGT1, TMEM278, IGFBP6, SERPINI1, ZNF132, HSPB8, MEGF6, MTLN, SV2B
Column: 18_2023_4797_MOESM3_ESM.xlsx-pMNs-Unnamed_11
Caption: Supplementary file3 (XLSX 65 KB)

Genes (47): PRPH, SLC35F2, ICA1, ROPN1L, PTPN3, CMTM8, HLA-C, LDB2, PNPO, TMEM121, SERPINF1, REC8, LOXL1, NRSN1, GRM4, KHDRBS3, DCBLD1, ZNF132, GSTT1, CHST8, PDK3, PTGR1, ZNF470, GLT1D1, SLC1A3, PCDHB5, NHS, TMSB15B, SPAG6, ENPP2, ROBO1, ZBTB41, IAH1, NKAIN4, ZNF454, EIF2AK2, SMPD3, TXLNG, FANK1, NRN1, CRIM1, CHST2, ZMYND10, RIMBP2, PPP1R17, SCAF11, HSPA1L
Column: 18_2023_4797_MOESM3_ESM.xlsx-yMNs-Unnamed_1
Caption: Supplementary file3 (XLSX 65 KB)

Genes (46): CHST2, KHDRBS3, ZBTB41, ZNF470, ROPN1L, LOXL1, PTGR1, ZNF132, TXLNG, SCAF11, ZMYND10, CRIM1, SPAG6, HLA-C, NRN1, SLC35F2, SMPD3, PRPH, ENPP2, ROBO1, SLC1A3, PDK3, PPP1R17, NKAIN4, SERPINF1, CHST8, TMSB15B, NRSN1, FANK1, TMEM121, ICA1, RIMBP2, GLT1D1, CMTM8, PNPO, IAH1, DCBLD1, HSPA1L, EIF2AK2, PCDHB5, PTPN3, NHS, GRM4, ZNF454, LDB2, REC8
Column: 18_2023_4797_MOESM3_ESM.xlsx-yMNs-Unnamed_11
Caption: Supplementary file3 (XLSX 65 KB)

Genes (96): ROBO1, GDF6, GLT1D1, CTSF, TCEAL6, FGFR2, RPRM, ZNF132, NNAT, ZNF454, NRN1, ZNF354C, APCDD1, SMARCA1, SOX14, HAPLN1, TTYH1, COL11A1, NDNF, THNSL2, GRIK3, ZNF506, KITLG, WFDC2, PADI2, ATF3, KRT19, MYLIP, PMP22, ACTC1, TMEM163, ZNF610, NXPH2, NNMT, PCOLCE, CHL1, WSCD2, HLA-C, PAPSS2, LHX4, ZDBF2, IGFBP3, GPC3, MECOM, DMKN, SCARA3, CLIC5, PXMP4, AMIGO2, HLA-E, HLA-B, ENC1, ISL2, DSEL, KIT, MOB3B, PENK, TRHDE, ZNF528, PCDHB5, KCNK2, PCSK2, RFTN1, TCF4, COL6A2, CLMP, HSPA1L, LPL, ELL2, RPL39L, H2AC15, NTN1, TMEM47, GSTT1, TPBG, DACH1, PNPO, RGS4, CNTN4, ACTA2, EPCAM, TMEM132B, RIPOR2, CDKN2B, LRIG1, ZNF501, TBL1X, TMTC1, GLIPR2, DLK1, COL25A1, RIMBP2, DMD, COL9A2, NELL1, ERF
Column: 18_2023_4797_MOESM3_ESM.xlsx-mMNs-Unnamed_1
Caption: Supplementary file3 (XLSX 65 KB)

Genes (94): DACH1, NELL1, MOB3B, COL6A2, DSEL, CDKN2B, GDF6, PAPSS2, RGS4, CLIC5, TMEM47, TPBG, LPL, NRN1, SOX14, PCSK2, NDNF, TTYH1, IGFBP3, DMKN, KIT, CTSF, THNSL2, MECOM, ZNF610, COL9A2, LRIG1, KRT19, CHL1, ISL2, GLT1D1, LHX4, TMEM163, TBL1X, RIMBP2, GPC3, TRHDE, ZNF132, HLA-B, KCNK2, ZNF506, TCF4, ACTC1, DMD, AMIGO2, RIPOR2, ZNF528, FGFR2, ZNF354C, ACTA2, PADI2, RPRM, HLA-E, ENC1, NTN1, PCDHB5, HSPA1L, RPL39L, ERF, WSCD2, RFTN1, PXMP4, CNTN4, PNPO, EPCAM, TMTC1, ZDBF2, NNMT, SMARCA1, GLIPR2, ZNF454, COL25A1, CLMP, ATF3, KITLG, MYLIP, DLK1, PMP22, ROBO1, ELL2, PENK, H2AC15, WFDC2, HLA-C, SCARA3, ZNF501, GRIK3, TMEM132B, NNAT, APCDD1, NXPH2, COL11A1, PCOLCE, HAPLN1
Column: 18_2023_4797_MOESM3_ESM.xlsx-mMNs-Unnamed_11
Caption: Supplementary file3 (XLSX 65 KB)

Genes (207): SMARCA2, BCL2L11, RIMBP2, FLRT3, RPRD1A, OXR1, ZSCAN31, GPX3, NHERF2, TMEM97, GNB4, SH3KBP1, SLC25A23, MAP2K3, SIRAL2, ZNF362, POC5, CLDN12, FAM110B, PACS1, RNF38, MEGF8, NACC2, ARRDC4, IER3, DGLUCY, UBL3, BRMS1L, MARK4, RAB33B, HTR1B, MGAT4B, WDR59, TCP11L2, MOB3B, DARS1, NTM, ERCC2, CISH, NRXN3, HLA-B, CD55, MRPS14, ZDHHC2, TBKBP1, ARFGAP1, G6PD, MEIS1, DIRAS2, SCRN2, PPP4R3B, CIPC, LZTS2, ZNRD2, UBE3A, NECAB2, CCND1, BCAM, MIS12, MYO6, ATF3, TUFT1, RAMP1, STRN4, DYSF, RMND5A, KCNJ8, SERPINE2, CRABP1, HDAC9, TRPC3, PPFIA3, SH3GL2, KCND1, AEBP1, PDZRN4, SPATA6, FSTL3, VGLL4, DTX4, SOCS4, EPS15L1, FBXL17, ZNF444, ANKRD54, TMOD3, SALL3, ACSF3, BBS12, GNA12, GSTK1, MSL2, AP4E1, CACHD1, GRIK3, ZNF394, SYT12, WIZ, MED17, ELMOD2, FRZB, MBNL2, BCAR1, FGFBP3, TMEM68, GALNT18, EPHB6, KCNN1, NTN4, MRPL50, ST3GAL6, HCN2, RAB11B, CRIM1, YME1L1, POLR3F, CLEC2L, DOK5, FAT4, KCNIP4, FBXO28, TMEM54, EXD3, TFCP2, SLC39A6, CALB2, TBC1D5, APP, PIK3C3, COLGALT2, EGFL6, ACADVL, CAND2, SHF, SMARCA1, CUX1, RADIL, COQ8B, ERF, SATB2, ARID3A, RGMA, ENTREP2, ANKRD9, RHBDL3, KCTD8, ADGRA1, DAPK3, ZNF853, ENC1, GATAD1, SNUPN, NETO2, FBLIM1, KREMEN2, SLC30A1, CBFB, LRFN3, GNG7, RGL1, MOSPD1, ZBTB26, NFIC, TOPORS, IGF2BP3, TXNL4B, CYRIA, VWA5B2, ARHGAP24, TMTC2, RND1, FASN, BRI3BP, RELN, YIPF4, GALNT14, PHKB, BICRA, ACACA, MLLT1, SCARF2, PELI2, INPP4B, CIZ1, FHL2, CCDC106, ZNF324B, VSX2, GAS6, IKZF5, RXRB, MED15, FNDC9, PALLD, TMEM150A, MAP7, SORCS3, PALM, UNC119, UBAC1, RGMB, ATP9B, PCDH18, INAFM1, CCNG1, SEC24C, SHD
Column: 18_2023_4797_MOESM2_ESM.xlsx-SOD1-Unnamed_9
Caption: Supplementary file2 (XLSX 92 KB)

Genes (44): FAM167A, ZNF740, INO80D, SLC4A8, CCNG1, DCUN1D2, PPP1R15A, TUG1, TAF5, ZNF551, RMND5A, C21orf91, STIM2, UPP1, WNT5B, THNSL2, SDSL, ZBTB7C, B3GALT1, RIMBP2, MSL2, PNPLA2, TMEM178A, SPMIP4, BBOF1, JRK, SCN1B, ZNF202, RMI1, FAN1, DHX34, LDB2, CNOT6, TMTC1, PENK, NR4A2, GOSR1, FITM2, CD36, DRD2, KLLN, HS3ST3B1, AJAP1, DOK5
Column: 18_2023_4797_MOESM2_ESM.xlsx-C9orf72-1-Unnamed_9
Caption: Supplementary file2 (XLSX 92 KB)

Genes (60): TENM1, ATP2B4, KDM5B, NRIP1, DYRK3, PC, IGSF21, ASAP2, CAMK1D, ST6GALNAC5, ENKD1, PMPCA, SPATA2L, SEZ6L, RELL1, ARHGAP20, ZNF34, TMEM254, MTFMT, TCTN2, GPR12, LIMK2, CITED1, OPRL1, CORO2B, INSYN2A, MAP2K6, BRINP1, TET1, ZFHX2, SLC22A23, C3orf70, LSM11, GCDH, MN1, USP4, GRIN2B, SS18L2, ABLIM1, PTGER4, SBF2, DUSP16, ANKRD42, NRP2, DDX17, PTHLH, FBXO42, CSGALNACT1, HSPA14, RSPH4A, DOC2B, MAFA, TBC1D8, CACNA1E, PPP1R15A, KCTD17, ASAP1, IFFO1, NEK7, DTWD2
Column: 18_2023_4797_MOESM2_ESM.xlsx-C9orf72-2-Unnamed_9
Caption: Supplementary file2 (XLSX 92 KB)

Genes (81): PLCE1, ST3GAL6, KBTBD8, BIK, INSYN2B, LHFPL2, TBCD, NAA60, MCCC2, CLIC5, MAF, TANGO2, RAB11FIP1, INTS10, MAP7, HRH1, TGFB3, SMAD3, CRABP2, DOK1, GNB4, H2AC8, PLEKHB1, GPC4, SV2B, PRAG1, SNTB1, FECH, CTSB, S100A10, DECR1, CCNG1, SNX21, ARHGAP22, RPSA2, ZNF584, HLA-DMA, ZNF552, PM20D2, ZNF100, TSPAN15, TSPAN11, ANKH, ANO6, ZFAND4, FAM3C, RPP40, POP1, FZD7, PRXL2C, SDC2, PEX13, KLHL25, TEX2, SHISA9, DUSP6, MVD, PLK2, GPCPD1, IMPDH1, SYT17, RRP12, TXNDC15, COL1A1, MOXD1, CCNA1, CHST8, IRS2, ITGB3BP, GPR83, MAPDA, NPTX1, SC5D, A4GALT, NR2F2, PELI2, PERP, EIF4ENIF1, CRIM1, LGALSL, KCTD18
Column: 18_2023_4797_MOESM2_ESM.xlsx-TARDBP-Unnamed_9
Caption: Supplementary file2 (XLSX 92 KB)

Paper: PMC10185656
